Paper: PMC8799735
Gene lists read by software from the paper's tables and supplementary files (Rummagene). Names were converted to human gene symbols, whatever the organism studied; row order is not kept.

Column: 41467_2022_28201_MOESM5_ESM.xlsx-Id_mito_proteins_methylation-Unnamed_1
Caption: percent of all identified proteins interacting with MATα1 were mitochondrial (Fig. 8a, Supplementary data **2**)  Dataset 2
Genes (120): MT-CO2 IDH2 HSPA9 BDH1 CCAR2 ACADM LONP1 TRMT5 NDUFA9 DBT SLC25A3 OGDH ECHS1 PHB2 RPS3 ACOT9 SFXN1 AKAP1 ATP5F1C PC SLC25A13 CYC1 DLST PCCB SUCLG2 TGM2 AK4 ATP5PO ALDH5A1 PRDX3 ACSL5 BPHL ASS1 COX7A2 HADHA TRAP1 GSTK1 ETFA MTCH1 CYP27A1 AGXT HIBCH GATM ACSF2 LDHD SLC25A11 BCKDK HSD17B10 MCCC1 ACADS LRPPRC SLC25A15 SLC25A4 VDAC3 CLU NDUFV1 ATP5MF ATP5F1B CRAT ACADVL C1QBP STAT3 NDUFA13 DLD ACSL1 ATP5F1A MALSU1 MRPL28 CPT1A SLC25A1 SUCLG1 ALDH6A1 HEATR1 LETMD1 MAOA SLC25A10 CYB5R3 TUFM ACAD9 IDH3A DHTKD1 GLDC BCL2L13 STOML2 MDH2 ABAT ACAA2 ALDH4A1 ETFB HMGCS2 HAGH ACAT1 SDS AK2 PRDX5 SCP2 MPST HADHB SLC25A5 CPS1 GSR SHMT2 NDUFV2 ATAD3A FKBP4 HMGCL TST MCCC2 IARS2 HSPD1 ALKBH7 DECR1 ARG1 SDHA PCK2 CAT GFM2 TOMM6 NDUFA10 GOT2

Column: 41467_2022_28201_MOESM6_ESM.xlsx-Lower_interaction-Unnamed_2
Caption: all identified proteins interacting with MATα1 were mitochondrial (Fig. 8a, Supplementary data 2 and **3**)  Dataset 3
Genes (68): MT-CO2 SCN2A PEBP1 UGDH DLD TFR2 DDOST CBR1 GANAB PHGDH HSDL2 HAGH ACAA1 COTL1 REEP6 LMAN2 SDHA CHM PYGL FMO5 PRDX6 FAS HAO1 ETFA ACSL1 TSSK4 ADH1B MGST1 NNMT AGL P4HB BLMH ACADS DCXR CRYL1 SRRM2 RCOR1 AHCY AKAP1 ACAT1 HMGCL HBB ADH1A PSME3 ELP3 PDIA6 CMC2 DECR1 HIBCH PRDX2 PXMP2 CAND1 PRDX3 BHMT RPN2 BPHL PRDX5 DPYS FTCD LDHA PHB2 ALDH5A1 ADH4 ACADM HADHA MTA2 CPSF3 SULT2A1
